Source: Rummagene, which extracts columns of genes from supplementary tables. Genes are given as human symbols even where the study used another organism, and not in the table's order.

Genes (518): DCDC2C SLC25A37 TRIM42 RPL37A CAPN2 ADSS1 DBI NDUFA12 MLEC RAB3IL1 CAPN3 DDX52 GARIN5A PHACTR1 RPGRIP1 SPATA33 UQCRQ CLXN RPL11 CDV3 CFAP263 RPS13 RPL36AL DKKL1 DNALI1 LPAR6 PPP2R1B FEM1B APH1B PSME3 MAP3K13 CALM3 RPL9 ZCCHC2 CSNK2A2 ATP5PO TZMP1 CXXC5 SPATA32 ELL CHCT1 MIF PA2G4 IQCF2 FAM209B MRPL42 GFER ROPN1L CROT MRPL51 TTC23L SIRPD DNAJA4 FANCC SPATA46 SMYD2 NDUFAF3 LRRTM3 RMDN2 DCAF6 CREM SFXN5 NDRG3 PLAAT1 GNG2 MRPL36 YBX2 FHL5 CCDC90B TCP10L DNPEP LARP1B SPACA7 PLCZ1 SNAP23 RASSF8 FBXO39 RPL5 COX8C ISCA1 PSMA7 TBC1D26 PSMA4 SINHCAF UBL3 HMGB4 PIAS2 CMSS1 TMA16 CA10 LYPLA1 PDHA2 POMP WIPI2 DRC10 SPACDR CAPRIN1 CNN1 EEF1E1 MAPT ERGIC3 FBL MDH2 RPL24 MPST DRG1 PRRX1 FER COXFA4L3 CDADC1 ATP5PD PPP1R7 ACTL7B IFT172 CIMAP3 TNP2 KLF4 CCIN NDNF ARPC2 ELAVL1 RPS29 TRABD2A SPATA24 YBX3 RNF139 CIMIP6 RPL39L FILIP1L ZNF57 CCDC159 IAH1 RPL7A TRIM36 EFCAB11 MAPRE3 CAP1 PIH1D2 MAPK3 TNP1 EEF2 RPS18 PSMC1 ATP5MF IZUMO1 FANK1 DXO LYPD6B NAA38 UBE2D2 ANKEF1 SNAP29 PRSS58 GGH TOMM5 HSF1 ERLEC1 CEP112 TEX47 SPANXN3 FANCD2OS IFI27L1 TSGA10 RAB27B EXOC5 TTLL2 CFAP53 C18orf32 KIF5C DACH1 CCDC192 CDC14A UBE2R2 UBE2D3 SOCS7 TSKS CDK6 RFK IZUMO2 COA8 TIMM10 SPACA9 SETD9 TP53TG5 HADH IQCE RPS14 TUBG1 ASGR1 NACA2 IDI1 FBXO9 TOMM22 CTNNBL1 DDX27 MRPL57 PRSS37 MBD3L1 RPL6 SCP2D1 CDKN3 GARIN4 UBE2B CCDC25 ACRBP TEKT5 NSA2 PITRM1 NDUFB2 GOLM1 GPRC5B ELOC BCAT1 RPL15 MAEL BAZ1A SPMIP10 CFAP90 CFAP20 LAPTM4A WDR53 TMA7 TIMD4 PIERCE1 GSTK1 SPATA45 RAB21 RPL3 PSME3IP1 NLK SPMIP11 TMCO2 HPCA IFT57 OTUB2 H3-3B HEMGN RPL34 CFL1 SERP1 SPANXC CRYBG3 CLPP SRD5A2 ASTN2 SPMIP9 ZNF683 KNSTRN PAPOLA CHD5 TUBA1B CYLC2 IQCF5 RPL7 VCF1 ARHGAP28 ASCC2 BTG1 PDE6D DYNLT3 UFD1 RPS20 ACOT7 PPP2R3C SH3BP5 IQCF6 ZBBX RAB4A GARIN3 GSTO2 CCDC102B URI1 PCCB ARID2 SPA17 BUD31 COX5A TAFA2 ATP5F1E FAM209A AGPAT3 TXNDC17 CFAP65 RPL26 SVIP RNF181 PPFIA1 ROPN1B COX7A2 SLC1A2 TMEM126A GARIN1B TEX35 NOL4 SERP2 CEP350 PDXDC1 LARP6 MKRN2 TUBB4B CETN1 DORIP1 ZBED11 EHBP1 CFAP36 KARS1 RPL23 PRKAR2A ZNF331 OLA1 SPMIP3 FAM177A1 ENOX1 NFKBIB UBC CIMIP1 PLEKHO1 KLHDC9 ALKBH3 S100A8 TMIGD3 TIAM2 RPL10A DNAJB7 MSMP RPS3 CCSER1 MRRF DYNLRB2 SPMIP5 LKAAEAR1 DEMA1 SLC25A33 PSPH CELF2 SLC39A3 BPI VCF2 POLR2I ATAD1 RNF151 DRC4 PABPC3 UBB TRIM37 AHRR AKAP3 EMC6 VARS1 S100A10 KIZ SBDS RPL27A RORA CLK4 C1QBP PP2D1 FAM204A FABP12 IQCF1 STX2 C12orf42 SPATA7 MTIF3 WDR64 SPATA17 CCDC28A SCLY DCC RPL17 TFAM MS4A5 ROPN1 RPS25 CATSPERD BAG1 GID4 MTCH2 RPS15A COX7C AKIRIN1 NUCB2 ETF1 TEKT3 SMAP1 C8orf74 LYZL2 EIF5A2 EIF1AX GTSF1L AKAP19 SLC35E4 CYP2R1 VPS45 REEP3 PCM1 RPL30 ZNF677 C20orf173 RPLP0 FAM229A RPLP2 SLC37A1 SERGEF ARAP2 ATP5MK MORF4L1 FAM81B RPS8 NDUFA2 AKR1E2 HSDL2 TEX55 TXNL4A CBY3 YBX1 CIMIP4 GARIN2 ANKS1B RPL35A CFAP97D1 CXorf65 TUBA4A HOOK1 CHKA RPS23 MAP7D3 CIMIP2A CISD1 NUDT21 CWC15 CTDSPL2 SNRPD2 EEF2KMT S100A11 PFKP CCDC180 CIBAR1 CCDC171 BTF3 RBL2 FDFT1 TSC22D1 CBY2 RANBP1 RACK1 ZNF91 SPATA19 TMEM59 CMTM2 RPS3A CEP57 TOMM7 YPEL1 CCDC179 LSM3 STARD3NL EIF3H ACP1 SPATA4 THAP2 TEX29 DYNLL2 C10orf120 RPL31 RPS28 ATP5IF1 CYCS PPP3R2 FNDC11 FBXO25 CAST CAPSL IRGC NR3C1 TPT1 MFSD11 ARPC5L COX7B2 POLR3C SPANXB1 MOK RNF114 RPP38 TRAPPC3 ATP6V1D ARL2BP CEP295NL NACA KIF2B GOSR2 ABCC3 ECRG4 DNAJB1 LSM12 GSKIP BBIP1 ERLN RPL22 PSD3 ABCA10 CDC5L SPATA31F3 RPS11 RPS7 PXYLP1 RNF141 RPS2 BAG5 UBE2J1 TLE4 INPP1 FAM229B IQGAP2 PLAC8L1 PPP1CC ZNF345 STMN1
Column: 41422_2018_99_MOESM11_ESM.xlsx-GENE-Unnamed_13
Caption: p-value < 0.01; |logFC| > 0.25 identified differentially-expressed genes (Fig. 3c; Supplementary information, Table **S3**)  Supplementary information, Table S3

Genes (5): ETV5 PIWIL4 TCF3 L1TD1 FGFR3
Column: 41422_2018_99_MOESM14_ESM.xlsx-table_s6-Supplementary_information_Table_S6_Sequences_for_seqFISH_Probes
Caption: fluorescence in situ hybridization (seqFISH)32 on 5 key genes (Fig. 8a; Supplementary information, Table **S6**)  Supplementary information, Table S6

Paper: PMC6274646 (part 5 of 5)
